Paper: PMC11608336
Gene lists read by software from the paper's tables and supplementary files (Rummagene). Names were converted to human gene symbols, whatever the organism studied; row order is not kept.

Column: 41598_2024_81481_MOESM5_ESM.xlsx-Sheet1-Unnamed_0; 41598_2024_81481_MOESM5_ESM.xlsx-Sheet1-gene
Genes (534): A1CF, A2M, ABCA6, ABCB11, ABCC2, ABCC3, ABR, ACSL1, ACSM2A, ACSM2B, ACSM3, ACSS3, ACTN4, ADAMTS2, ADAMTSL2, ADGRF5, ADGRL2, ADGRL4, ADH1B, ADRA1A, AFDN, AFF1, AFM, AGAP1, AGBL4, AGMO, AGXT, AHNAK, AKAP12, AKAP13, AKAP9, AKR1C8, AKT3, ALB, ALCAM, ALDH1A2, ALDH1L1, ALDOB, ANK3, ANKRD36C, ANKRD44, ANKS1A, ANXA11, ANXA2, ANXA4, AOAH, AOX1, AP2A2, APBB2, APOA1, APOA2, APOB, APOC3, APOE, APOH, APP, ARAP2, ARGLU1, ARHGAP15, ARHGAP18, ARHGAP25, ARHGAP26, ARHGAP29, ARHGAP31, ARHGAP42, ARHGEF7, ARL15, ASAP1, ASGR1, ASS1, ATM, ATP11A, ATP2B1, ATP8B4, ATRNL1, AUTS2, AZGP1, BAAT, BACE2, BAIAP2L1, BCL2L1, BICC1, BMPER, BMPR2, BTNL9, C3, C4BPA, C5, C6, C7, C8A, C9, CACNA1C, CADM1, CADPS, CALCRL, CALD1, CALN1, CAMK1D, CASR, CAST, CASZ1, CBLB, CCBE1, CCDC141, CCDC198, CCDC88A, CCND3, CCSER1, CD163, CD163L1, CD36, CD96, CDC42SE2, CDH1, CDH13, CDK17, CELF2, CEMIP2, CFH, CFTR, CHST11, CHST9, CHSY3, CLMN, CNTN4, COBL, COBLL1, COL18A1, COL27A1, COL4A1, COL4A2, COMMD10, CP, CPB2, CPM, CPS1, CR1, CRIM1, CRISPLD2, CTBP2, CTNND2, CTSB, CYP2A6, CYP2B6, CYP2C8, CYP2C9, CYP2E1, CYP3A4, CYP3A5, CYRIA, CYSTM1, DAPK1, DCDC2, DENND4C, DGKG, DIP2C, DLC1, DMXL2, DNAH14, DNASE1L3, DOCK1, DOCK10, DOCK11, DOCK2, DOCK4, DOCK8, DOCK9, DPH6, DPYD, DSCAML1, DYSF, EBNA1BP2, ECHDC2, EDA, EEPD1, EGFL7, EHBP1, EIF4G3, ELMO1, EMCN, EPB41L2, EPB41L4A, ERG, ERRFI1, ETS1, EVA1C, EZR, F12, F5, F8, FARP1, FBXL7, FCHO2, FCHSD2, FGA, FGB, FGD4, FGFR2, FGG, FGGY, FHIP1A, FILIP1, FLT1, FMN1, FMNL2, FMO5, FN1, FNBP1, FNIP2, FRAS1, FRMD4A, FRMD4B, FTCD, FYB1, FYN, GADD45G, GALNT18, GHR, GLIS3, GLYCTK, GNA14, GPHN, GPM6A, GPT2, GRB10, GRK5, GSE1, GULP1, HAL, HDAC9, HECW2, HERC1, HGD, HGFAC, HIBCH, HIPK2, HLF, HOMER2, HP, HPD, HPN, HSD17B2, HSPG2, IFI16, IGF2BP2, IGFBP1, IGFBP2, IGFBP7, IL1R1, IL7R, INSR, IRAK3, ITGA9, ITGAX, ITGB8, ITIH3, ITSN1, JAK2, JMJD1C, KALRN, KANSL1L, KCNMA1, KIAA1217, KLHL5, KMO, KMT2E, KRT7, LAMA2, LAMB1, LCP2, LDB2, LDLR, LEPR, LIFR, LIMCH1, LINGO1, LLGL2, LMNA, LMO7, LONP2, LRMDA, MACF1, MACROH2A1, MAGI1, MANBA, MAPK10, MARCO, MAT1A, MBNL1, MCU, ME1, MEF2C, MEIS2, MERTK, MLXIPL, MPRIP, MRC1, MS4A6A, MSI2, MSR1, MST1, MT2A, MTCL1, MYH9, MYO10, MYO1B, MYO1D, MYO1E, MYO1F, MYO5A, MYO9A, MYO9B, MYRF, MYRIP, NAALADL2, NBEA, NCOA3, NCOA7, NDST3, NEBL, NECTIN2, NEDD4L, NFATC2, NFIC, NNMT, NOSTRIN, NR4A1, NRG1, NRG3, NRP1, NRP2, NSUN6, ODF2L, OIT3, ONECUT1, ORM1, OSMR, PACSIN2, PAH, PAM, PARP14, PARP8, PATJ, PBX1, PCK1, PCNX1, PCSK5, PCSK6, PDE3B, PDE4D, PDE8A, PDGFC, PDGFD, PEAK1, PECAM1, PER2, PFKFB1, PGCKA1, PICALM, PIEZO2, PIK3R5, PIP4K2A, PITPNC1, PKHD1, PLCB1, PLD1, PLEKHA5, PLEKHG1, PLG, PLIN5, PLPP1, PLXDC2, PMEPA1, POR, POU6F2, PPARGC1A, PPFIBP1, PPP1R9A, PREX2, PRKCH, PRKG1, PRKX, PRPF38B, PRRC2C, PRSS23, PSD3, PTH1R, PTK2, PTPRB, PTPRC, PTPRG, PTPRJ, PTPRK, PTPRM, PYHIN1, QKI, RAB10, RAB31, RABGAP1L, RALGAPA2, RALYL, RAPGEF2, RAPGEF5, RARB, RASA2, RASA3, RASAL2, RASEF, RB1, RBM47, RBMS3, RBP4, RDX, RELN, RESF1, RFX2, RGL1, RHEX, RHPN2, RNF115, RNF149, RNF213, ROBO2, ROCK1, ROCK2, RPGR, RUNX1, SAMD12, SAMSN1, SASH1, SAT1, SBF2, SCLT1, SCP2, SDS, SEC14L1, SEL1L3, SERPINA1, SERPINE1, SFMBT2, SGMS2, SH3BGRL, SH3RF1, SH3RF3, SHANK2, SHANK3, SHROOM3, SIPA1L3, SKAP1, SLC13A5, SLC1A3, SLC22A25, SLC25A18, SLC27A2, SLC38A1, SLC38A11, SLC4A4, SLC5A1, SLC7A2, SLC8A1, SLC9A9, SLCO1B1, SLCO2B1, SLFN12L, SMAP2, SMCHD1, SMYD3, SNED1, SON, SORBS1, SORBS2, SORL1, SPAG16, SPATS2L, SPIDR, ST14, ST6GAL1, ST6GALNAC3, STAB1, STAB2, STAT4, STK24, STK39, STOX2, SULT2A1, SYNE1, SYNE2, SYNJ2, SYTL3, TACC1, TANC1, TAT, TBC1D22A, TBC1D8, TBXAS1, TCF4, TDO2, TEAD1, TEK, TENM2, TESC, TF, THSD4, THSD7A, TJP1, TM4SF4, TNS3, TOX2, TPM4, TPRG1, TSHZ2, TTN, TYMP, UBE2E2, ULK4, UTRN, VAV3, VCL, WDPCP, WNK2, WWC1, WWTR1, XDH, YES1, ZBTB20, ZBTB46, ZC3H13, ZEB1, ZEB2, ZFAND5, ZFPM2, ZFYVE16, ZSWIM6
